Paper: PMC9388668
Source: Rummagene, which extracts columns of genes from supplementary tables. Genes are given as human symbols even where the study used another organism, and not in the table's order.

Column: 41419_2022_5127_MOESM5_ESM.xlsx-Sheet1-Associated_gene
Caption: Supplementary Table S3, 4,286 DElncRNAs (2,613 upregulated and 1673 downregulated, Fig. 2F, Supplementary Table **S4**)  Table S4
Genes (2136): IFT56, OPRD1, ADGRA1, CYB5R5, CLOCK, SAP30BP, CPNE1, COL4A3, KLHL15, FANCL, SEC14L1, ERCC6, IL13, HACD2, MIDEAS, NRG3, PSG1, RCL1, TMEM141, NUTM2F, SSBP2, CARF, RABEPK, ADAM19, TM7SF3, CCN2, TMEM183A, GRIK4, CDH3, SP2, UROS, ANKIB1, PUS7L, WDR20, KRABD2, ZMYM6, ZNF107, TCF4, RPS27L, PROZ, ZCCHC2, ANKRD46, ACTL6A, AFTPH, TBC1D2, SLFN12, MCM7, LMX1A, H2AZ2, ASPH, RNF6, RGPD5, CAPZB, JUN, TSLIG3B, STMN1, RGS20, KIAA0930, FOXJ1, TEF, FLOT2, VWCE, ZSCAN4, GALNT10, XKR6, SPTBN5, ANGPTL4, KRAS, CFAP20, SRSF10, XRN2, DOCK9, HBEGF, KCNIP3, LUC7L2, SYTL3, ADGRB3, RNF217, SLC39A10, SLC27A1, FOXO1, FAM135A, PTPRT, ATG101, NUPR2, PITPNC1, PGM2L1, ESRRG, VPS26C, HBP1, PCGF2, CRBN, ENPEP, LRRC8D, SRSF7, MT1X, MAPK12, ABTB3, FAT3, PTP4A3, PREP, ANTXR1, QSOX1, EIF4ENIF1, LUC7L3, PYCR1, CASK, UACA, SRBD1, ZNF814, CYYR1, GSTT2B, VLDLR, DNAI1, TCERG1, MED13, LRRC47, FEM1A, IFT22, KLHDC4, SBSPON, BMAL1, SLC2A9, VAPA, TTC21B, ZBTB9, ST13, RECQL4, CDH16, TRA2A, ARRDC3, SDCCAG8, MAD2L1, THBS1, CACNA1A, ANXA2R, B4GALT4, CDK11B, MBD5, PLGLB2, RAB26, ZNF479, BMERB1, GMFG, GFUS, GPR135, ARHGAP5, HEXA, DUSP1, COL5A1, ERC1, PIWIL3, MTHFD2L, GPR160, NIPSNAP2, APOBEC3G, NRP2, ERGIC2, MCOLN3, PKN1, ARID2, KCNRG, BAZ2A, ZNF442, NFAT5, AGPS, PFDN5, SHROOM3, RBP1, SLC25A10, MALT1, NDNF, SENP5, IBA57, GJD4, ST6GALNAC2, SMIM10L2B, DRAM2, CHCHD7, DMTF1, MMRN2, ERBIN, ZNF721, MOGAT2, NNT, GRB10, DDRGK1, CD59, PDPK1, ID3, PATZ1, WARS2, SOCS7, GPR68, MESD, HDAC4, PTGR1, SEPSECS, GRTP1, CCDC110, USP25, CD70, KCNK4, RPS15A, CCDC91, TBXAS1, GFOD2, UBR5, NPEPL1, FTO, ARFGEF1, PPM1M, P4HA2, IRF2BPL, GLMP, VPS53, DTNA, RSAD2, RNF149, TTLL7, KCNJ11, MRPS35, BTBD10, OTUD6B, PON1, TGFBR2, GPRC5B, COG5, PPARGC1B, NOMO2, RFC2, GPR65, PKIB, GDF7, NPIPB3, OS9, COXFA4, TMPO, MPDU1, PTPN1, TAOK3, ARMCX3, SLC66A1, TXNDC2, KCNQ2, MTCL1, TIPE3, TRIM68, SPAM1, ACAA2, CELF4, EIF3C, SERPINB5, H3C15, LARP4B, RBM41, SLC16A1, BMP8A, ACVR1, SLC25A24, MYO1G, INSIG1, PRPF40A, ADAM32, KCNB1, CHORDC1, PDCD2L, PYGL, LHX1, POLA2, NOA1, RNF19A, EEIG1, NCAPG2, HOMER2, AURKAIP1, STX8, CDHR4, SLC44A4, ADAMTSL4, MYL9, AREL1, PDE6B, RPP38, KDSR, CAMTA1, MEIS2, CARD8, TVP23B, HEATR9, CAMK2G, SSU72, BCL7A, AGAP5, MSLN, NMUR1, IFT172, LCOR, PTK2, SELENOO, CALCOCO2, PEAK1, CCNL2, MEF2D, PREPL, ZBTB20, ATP5MK, VPS13D, CLN8, MPHOSPH9, YTHDF2, GARNL3, STXBP4, RBP5, DPY19L3, BDKRB2, CIDEA, NDUFS4, PCCA, BICD1, NAF1, ZNF205, SLC9A3, ATP10A, PRKAG2, SYTL4, LRATD1, CSRNP2, CROCC2, CCNI2, FAT2, NDUFB2, PGM5, SOS1, RPL21, HDAC3, WDR74, DNAJC27, BAG2, TPD52, SLC45A4, PAX2, MTSS2, KAT8, RASAL2, SPG11, PICK1, ZSCAN5A, PGRMC2, ETFRF1, CLDN12, SOCS5, ILK, MSANTD2, NUAK1, PMEPA1, SMIM11, MBOAT2, NUDT13, MAGI2, NXF3, CD81, LAMTOR5, VWA8, SRGAP2, BAZ2B, CAPS2, STAMBPL1, NAMPT, FADD, TXNL1, ST8SIA2, ZMYM5, PHOSPHO2, MRPS33, ATXN1, TNRC18, OSMR, CALCOCO1, LLGL2, ADRM1, NBPF1, SMU1, CCDC27, RAB4A, FSIP2, SRRM2, UBR4, IL27RA, SCML4, DCUN1D2, SEC13, PGF, SRP14, RAD51C, CCDC80, ITPRIPL2, ZNF404, CXCL17, RBM26, DDX51, ZFAND5, ANKRD55, HPSE2, FTCDNL1, PANK3, SNTB1, GNG7, TMEM44, SLC8B1, RASGEF1B, NGEF, MBD3, MRPS9, TNFRSF10C, ZNF571, KIAA0408, NOP9, ZNF35, MTPN, RAB3A, XRRA1, TGFA, AGK, ATF3, ANO1, RMI2, DCAF8, ERGIC1, GLS, ZNF623, MTERF4, ZCCHC8, ALKBH1, KYNU, HOXD8, GALNT2, DOK3, EXOC6B, PTPRC, HMGCS1, EEF1E1, RAB40B, HOXA3, ABRAXAS1, MICAL3, AK4, RPL37A, ALS2, DDX3X, BRINP3, NRG2, SLC19A1, ZNF701, GPRC5A, INTS8, PCBP2, DPYSL3, RASA1, CDAN1, ZNFX1, ZNF75A, TNFRSF10A, MYO18A, XAGE1A, RCC1, CCDC112, RGS16, NEK6, GOLPH3, SFT2D1, CLMN, ZSCAN30, AGO3, HS3ST5, NMRK2, TCF7L1, TNK2, DDX6, TIMP2, ZNF341, FRG2C, STOML1, PARD3, DCLK1, HNRNPH1, SLC35H1, CTPS1, CNOT8, XRCC3, ARHGAP26, KMT2C, S100A12, GCC2, TRPS1, PCMTD1, MED22, PCGF3, PRAG1, CBFA2T2, USP6NL, VPS18, MRPL49, KCNK6, RYR3, DEPDC1, LGR5, CRYZ, TOP1MT, TARS3, MCOLN1, NDUFC1, IWS1, RNASEH1, YJU2, PAPPA, ADAM17, ARSB, EDRF1, SCAF4, SLCO5A1, TMEM63A, TTC12, CTH, SWT1, NUP133, ODAD3, VCAN, CNIH3, TESMIN, BRF1, MMP17, DLL1, PRDM16, KCTD5, ARRB1, HK2, MTLN, SNX17, CCNB2, CHST8, ZNF706, ETV7, MPPED2, RUNX1, FERMT1, ZNF138, CYB561D2, ARHGAP22, BRWD1, DENND1B, NMRK1, RASGRP3, CALCB, BCS1L, ACTR8, FAM13B, WASL, GPAA1, TMPRSS5, DTX2, TLK1, TIMP4, TMEM156, TNKS2, ANKRD36B, ZNF780A, SPRING1, OPTN, AFF4, ARID4A, TSPAN14, IKBKB, ASH2L, PARP11, FAM149B1, ATRX, MYO5C, RTCB, ERAP1, CHMP1B, RBM3, GNAS, KREMEN1, SPINK1, SLC25A6, ACSBG1, JMJD1C, GGT1, CYP3A7, BEND6, CTDSPL2, PIAS4, BLTP1, DHX36, TCERG1L, ZNG1B, PPARGC1A, COPB2, CSNK2A2, LTBP3, USP53, HPS4, COX11, P4HB, APH1B, IRF1, MYL12A, MAP6, RUBCN, MAP4, DRAM1, SRCAP, EMC1, ASH1L, SEZ6L, NUTM2A, MAGI1, CRKL, NUP88, RAET1E, EIF2A, ZNF562, SCD, PRTG, FOXP4, TPST1, ZNF280D, AICDA, PIGS, RPL24, OSER1, EPHA4, PIK3C2A, MLH3, XRCC5, LGALS9, SLC3A2, SP110, B4GALNT1, PRKRA, NFIA, ACBD5, TOP1, CSNK1E, MAN2B1, BRAF, HYCC1, STX3, TWIST2, OMG, ACTA2, SAMD11, TP53INP1, BRCA1, SDK1, RAB6A, SLTM, CLDN14, MAGED2, PCID2, PARM1, CTSB, UBE2D3, PSMA3, LRRFIP2, TNFSF4, DMAP1, VAV2, CCDC78, AATF, BBS7, PLD2, CHST14, HMGA2, FLRT2, CREM, HSPB6, FABP5, SLC25A12, NSMCE1, PLAT, TOR1AIP1, YTHDF3, VTI1A, ARL14EP, ACADM, MTFP1, TPTE2, ST3GAL4, TMTC4, COL5A2, DEPDC1B, NUDCD3, SMIM7, LETM2, RETREG2, PEF1, FKBP15, WDR90, REST, VPS8, MTFR1L, CCNDBP1, CD2AP, CERK, CALM3, SLC35A1, NRP1, MAP1LC3BP1, G0S2, NTN3, TAF12, PWWP2A, ZNF394, TAPT1, BTBD8, TMEM25, ADTRP, SAT1, FAM204A, ZNF473, RAD51AP1, CFAP53, BTRC, SNAPC2, ZNF487, SIMC1, LBHD1, BIRC5, TAF1D, LRRIQ1, BAIAP2, SAXO6, SCGB2A1, WRAP73, TTN, CACNB3, MMP3, HS3ST4, EEF1AKMT1, FNDC1, RPS4X, CHD9, MEIS1, LYPLA1, C11orf16, RBM33, SLC26A9, SLC25A51, NOP16, XYLT1, ALDH3B2, ESCO1, ZNF91, TRAF5, GMEB2, KIAA1217, BAZ1A, ZNG1A, STYX, RGPD2, MUC12, WNK1, NR1H2, RNF168, ARHGEF39, CIBAR2, TIRAP, RYR1, PHLDA3, LTA, PPP2R5E, KCTD10, PSG4, CDK2AP1, GGPS1, NKTR, SIPA1L1, DYNC2I1, KIAA1671, FOXD1, ZNF726, ACAD9, ZNF385D, ANKRD36C, PGGT1B, SAR1A, EED, TPD52L2, CACNA1E, CXCL16, COPS2, CHRM3, DENND2D, GRM8, TXNDC5, ARIH1, CSNK1D, HOXC10, REL, LSAMP, ANKRD37, TWIST1, ABHD17A, PPP1CB, MFSD1, ADCY5, PTEN, MFF, LSS, HAUS7, CCL21, ATP6V1G2, CEP72, FBXL19, IL36G, KIF2C, EML6, KCNIP4, FKBP5, TMEM250, HNRNPLL, PPAT, IRF2, CNPY3, UNC5B, TRAF3IP2, ZNF704, CCPG1, MORF4L2, H1-4, PCYOX1L, CACNG4, MMP24OS, CBLL1, FAF1, FEZF1, KDM8, TNFAIP3, DNASE1, EHD1, DNMT3A, GORASP1, ZFYVE9, TMF1, NDRG4, CA3, CORO7-PAM16, CLSTN1, RESF1, NDE1, KRT73, AZIN1, CCNC, ZNF180, WDR73, C6orf62, SPRY4, NFE2L1, ST3GAL2, ZNF638, RRP15, FMN1, ARL17A, CFAP45, MICAL2, GRK3, ZNF518B, PPP2R1A, ZFP14, ACAT1, SPARC, HS3ST3A1, KIF9, ZER1, CCNY, ARHGAP21, COMT, CNN2, GORASP2, RGL4, STXBP5, MGAT5B, USP7, OR7D2, PPARA, SERINC1, PIR, HSPA8, TTC39B, EOGT, HERC4, ADI1, NOXO1, IL16, PAX8, DPH6, CD300LB, ARSJ, BFSP1, ST8SIA5, NPRL2, EXOC4, LGALS8, SPHK1, CYB5R3, FOCAD, ZNF157, GPR78, ADCY3, POFUT4, DDX18, NAA50, GALNT7, ZNF44, AAMP, TIA1, MSRA, ITGB1, RALBP1, ORC2, OSBPL8, EML4, SEC24C, ZBTB41, EGFL7, MCIDAS, TENM2, CEP170, STAT1, NFE2L2, FAM131B, HSPBAP1, WDR27, LDHA, PLCE1, NUP153, HFE, MTIF3, SLC38A1, IL17RE, P4HTM, KDELR2, STK10, ZNF775, GBE1, DCAF16, TSKU, AP3B1, SERTAD2, FBLN1, ZNF841, MMP16, DST, MTHFSD, VPS35, YAE1, FAT1, EIF3G, DDIT3, VRK2, MATR3, ZRSR2, PATJ, AADACL2, RARA, KRT18, JADE2, ZNF211, MACROD2, RFX3, PSORS1C1, WDFY2, PIK3C3, TTC3, FAM168A, LYZ, COLGALT2, PNISR, PLEKHA7, AGPAT5, CDC50A, ATP11C, E2F3, HNRNPD, SPIDR, MT1B, ZEB1, ANXA11, SLC12A2, NEFM, DPM3, ZNF596, AKAP1, ARL13B, CHFR, RAB35, ZNF81, PIK3CD, SHC2, SCUBE2, CERT1, RILPL1, ECHDC1, RSRP1, DIAPH2, KRT222, FYTTD1, PMM2, TGFBRAP1, DYRK3, C15orf61, RMND1, PIK3CB, SNX9, WNT2B, GPBP1L1, TMC3, SLC22A8, C16orf54, STING1, FAR2, TYW5, DCAF12, CXXC5, ZNF584, B2M, MORN1, TNPO1, OGA, SFTPA1, CATIP, ANKRD11, ZNF432, ACTR3, HES4, RALYL, GALNT13, FNIP1, GMDS, NTAN1, WWTR1, ING2, LRRC63, CYSTM1, AKT3, HLA-DOB, RDH5, SAMD13, NTRK3, STARD4, CPT1C, H2AC11, ZNF705A, NECAP2, PKNOX2, TIPARP, TLN2, ID2, BAHCC1, LMBR1L, CHKA, SH3GLB2, RANBP1, LRRC8C, MPND, KCNMA1, PBX3, LY6K, ALDH1B1, CASP2, TMEM121, NCBP1, CREB3L4, MKI67, PYCARD, TMEM171, NELFA, PFKFB1, SLC25A3, CADM1, SNAPC3, SBF1, AQP9, FKBP1A, MED28, MVD, TOP3A, RUSF1, CNN3, TTLL11, KIDINS220, HOMER1, MYO16, CDIPT, ITGA5, TMED7, MCM10, IKZF4, SUGCT, PSMG1, SLC38A10, NMNAT3, SNURF, LIPT1, ADGRB2, UQCRFS1, TEFM, DHX58, UHRF2, AAMDC, SPIN3, AKR1B1, ZNF862, KHDRBS3, HSD11B2, HAPLN2, TTC7A, METRNL, SMAD9, PDS5A, TMEM14A, ZNF221, DCAF10, METTL4, TNS2, COX10, SMG7, FLRT3, TRIP12, TMED4, MAEA, PDXDC1, PHC2, SRGAP1, FOXJ3, EPHA5, MYLK, MAP2K6, CLEC2A, C16orf46, ZFP69B, FPGT, CRLF3, ZNF793, GALE, EXOSC10, HIBCH, SERGEF, PEBP4, PDIA3, N4BP2L2, DLGAP1, SELENOT, FGFBP3, RPSA, NFXL1, LRRC37B, SLC37A4, PRKAR1B, CYP20A1, HSBP1, FSTL3, CAT, CEP85L, TAF15, UBQLN1, VWA3A, ABT1, SCG5, ALG12, SUN2, AVL9, ZNF227, PRRT3, OSGEPL1, FAM50B, EDEM3, KIF3A, SNX16, HS1BP3, HSD17B2, BRD9, ANKRD45, HP1BP3, KLC1, ENDOU, LAMA4, SERINC5, DSTN, VPS37C, METTL23, SPATA33, SNX29, EIF5A2, MAPK9, C2CD4A, MKKS, EGFLAM, SMAD5, EEF1B2, TNS3, CELF2, ADAMTS17, RPS14, CLIP4, LMBRD2, MFNG, PEX12, MORC3, ELF3, TMEM92, ITGB2, TK2, CDCA5, DTWD1, DDT, SNIP1, PRRX1, KHDC3L, ERMAP, ZNF708, LEMD1, P2RY1, TMEM135, ITGB4, FCHO2, FBXW7, TRIM7, XPO4, ZC3H8, MBIP, GATA2, HS3ST3B1, PCBP1, HSPA4L, DPF3, IL32, RNFT1, RIC3, ATP13A4, AKTIP, CAPN9, MYOT, CLEC3B, FCHSD2, PPP2R2D, PLK2, ORAI3, RNF212, UBE2E3, DSCAM, ST3GAL1, ACAP2, ATXN2, PYGB, PGAP6, TMEM187, NID2, SIX3, C6orf141, SEC23B, RWDD2B, SOX9, ZBTB35, NSD3, PSG7, RHOU, USP32, SOX5, CHAC1, LYST, CRYM, PARD6G, AIPL1, CMPK2, ABCF2, CYFIP2, RCAN3, TERB1, SOX21, TRIM23, CCDC180, KLF11, GP6, CISH, PTPRK, S100A1, SPG7, ELOVL5, TMEM59, PHF3, TIAL1, ALKAL2, TRPM7, PEX11B, ENTHD1, STXBP1, CGGBP1, SHISA5, EEF1D, CERS4, ST18, PRKACB, SLC38A4, ZBTB10, RABEP1, ARID4B, GIT1, NIN, PSRC1, PARVA, IMMT, SNX14, EIF3I, FOSL2, TRAPPC12, SMIM14, BET1, NSUN7, WDR77, ADAT1, LRP4, FOXB1, EXT1, MRC2, PTPN4, CSNK1G1, LRP12, MYEF2, DTD1, SYNPO2, TSC22D2, PPP6R1, GPR155, SLCO4A1, SH3YL1, WIPI1, PAPOLA, HES2, COG1, OGFOD3, CCDC59, CA7, RCOR3, SMIM19, NEK10, ARF5, NUP107, EPDR1, PDCD10, HDX, RAB11A, NPIPB4, TENT2, ZSCAN2, MAPDA, RPS27A, ZNF570, SMAD2, AUTS2, CDK10, CHST2, ZNF681, C2CD3, PAX7, MAP3K11, COL4A2, TAF1A, CNOT4, PKP4, TRMU, YTHDF1, WAPL, APLF, SUMO2, ZNF75D, EXTL2, TWF1, ZNF506, IL6ST, RRP36, ABCA4, DDI2, SPTLC1, SEC16B, RPS10-NUDT3, CCDC90B, ABCC1, C1orf174, MUC20, SNTB2, FUBP3, BMF, PAXBP1, NAPA, HOMER3, TRIM52, TMEM64, NSUN6, MECR, SERP2, SHC3, ABHD14A-ACY1, ADAMTS16, KANSL2, TBC1D2B, GPR107, FARP2, MEGF11, NUCKS1, SLC30A9, PPFIBP1, HECA, EN1, CEBPZOS, ZNF337, NAAA, GCSAM, XPO1, NXF1, MRPS30, MSL1, MED24, SAAL1, RABGGTB, BCAP29, SETD4, HECTD1, CARD14, TIMM50, PPIG, RORB, FSTL1, COL6A1, SECISBP2, RPL14, SV2C, UBAP2, CIBAR1, MYO1C, DDB2, CSE1L, AURKB, SPART, DENND5B, WDR26, RSAD1, IFI44L, HOXA2, PFN2, HDHD5, ITFG2, SWAP70, PHF11, SHANK2, MACROH2A1, NCOR1, ALPK2, GRM7, PEPD, PAXIP1, PODXL, SUCLA2, GTF2H1, CD22, LSM5, GLRX2, KIRREL3, IL1RAPL1, TECTA, PEX1, KCNIP2, G3BP1, BARHL1, GTF2F1, PCDH10, ETAA1, DNAAF3, ZNF165, MEIOC, THBS4, AARSD1, RNF40, TP73, ZEB2, AGO2, SMYD2, TRIM61, LHX2, N4BP2, PKP2, ATP6V1D, SMIM2, BCL9L, TNFRSF10B, COQ8A, IVNS1ABP, USP3, DPYD, KMT2D, FBXO25, ATP6V0E2, BSG, TRHDE, FBXO32, PGAM1, USP34, RPL22, SDK2, MAP3K4, ZNF93, CYB5D2, ZNF142, KANSL1L, KCTD7, HELZ, NCBP2, CCDC88A, MRPL38, GLI3, CHD4, IDH2, GAS6, ELAVL4, RIOK2, ITGA9, BCOR, H2AJ, MRGPRF, PRTFDC1, AGAP9, SVIL, GOLGA4, FGF7, GNPDA2, PPP2R3A, ARID1A, SACK1E, PLEKHM1, ZNF503, WDR83, IFITM1, POLRMT, ZCCHC18, DCUN1D4, TRIM38, NCAPD3, RIDA, ZNF304, GLI2, PSMF1, SKIC2, B3GAT3, PLCB3, APP, NRF1, MTG2, PPP1R35, SF3B1, SLC47A1, ZNF347, TBCA, CMSS1, SLC24A3, ATP6V1H, EGR3, SLC38A2, IFT27, BRD1, DCST1, PAPPA2, TMEM167A, TMCO6, EOLA1, B3GALT5, GPALPP1, FIBCD1, ERVMER34-1, NLGN1, UBE2S, SLC9C1, MIS18BP1, CROT, PDGFRB, CPM, MLKL, CETN3, SSTR2, SNRPF, ZNF28, TRAPPC9, PDK2, PTPN23, TMCC1, SPATC1L, CHST9, CHRM5, IL7, C15orf40, RUNX2, ZNF79, ADD1, NRIP1, MKLN1, PAM, KIF18A, SULT1A3, UTRN, SLC28A2, COMMD10, NPIPA3, ZNF440, BCAT1, CAMSAP1, RASL12, TBX2, NOS1AP, MFRP, PCNX4, ADAM30, ZNF652, LAMA2, POLN, MTX1, LOXL1, POFUT2, SLC2A1, RAB2A, RFTN1, PDE1C, TMEM107, NCAPD2, TYRP1, ASXL2, LMF1, MADCAM1, CHD7, HIGD1C, HAVCR2, PRKG1, YWHAE, FAM174B, AKR1C2, GYG2, ITGA3, STX4, SRY, HECW1, MYSM1, UST, ZNF790, HDAC7, UFSP2, TMC1, PLEKHF1, HIVEP3, SUOX, KCMF1, CIRBP, UBA6, LOC102723475, EPM2A, SPAG9, STAG2, DLG5, SNRPA1, PHF14, SLC6A9, CDKN1A, GNB1, EIF4A1, DCTN6, CADPS, LYAR, TGM3, DYNLRB2, KIAA0319L, ZNF511, CC2D2A, NXN, GLE1, FGFR1, WDHD1, CKLF, FLG2, MYCBP2, ANKRD17, ZNF846, PLCB2, BTBD19, HAPSTR1, CCDC150, RNF187, TTC23, GTF2A1, MATN3, NOP14, MAP4K3, PDCD6IP, ZNF668, ZNF433, NPL, GOLGA7B, RGPD8, PRKAB2, INO80, SMIM29, POLR3B, TFDP2, FLOT1, C2orf72, RFX4, PSMD7, CLUL1, PNPT1, BICC1, NKX1-2, CEP128, MPRIP, PUS1, SSR1, DAXX, ACYP2, ZNF140, ABCA2, PPP4R1, CCDC13, PXDC1, AHI1, NT5DC2, ADAMTS6, HNRNPA2B1, CDC37L1, ZNF784, BRD10, HYOU1, PCK1, EYA3, ACOT9, SOD1, SREBF1, TSPAN5, DNAJC2, ERICH1, TPST2, CWC27, RPL3, BNC2, TCN2, NEFL, PITRM1, TUBE1, ATOSA, MACROD1, CUZD1, CCL5, OR10A5, POU3F3, SLC39A3, ANKDD1A, LSG1, KRTAP2-4, SHCBP1, SLC26A4, FCGR1A, DGAT2, ARL6, METTL6, CHMP2A, MRPS28, KCTD1, ST3GAL6, AFG1L, ASF1B, TRIM41, NDUFS5, POLR3E, SENP6, LYPD1, BRMS1, CAV1, SYT12, TBC1D5, B3GNT5, TRIM25, MCPH1, TRIM36, UBE3C, EFCAB13, FRMD8, SLC68A1, A1BG, CCDC7, PRKD3, PKD1, STAB2, ACLY, TM9SF3, TNFRSF1A, TMEM109, PIGP, TSC22D1, STK17A, ZBTB38, FAAP20, NOP56, COL23A1, RBM12B, THRB, MELTF, PLD3, IVD, ZBTB1, OR2T29, HDAC9, CMPK1, DTX1, MLEC, CD2, TMEM163, FBXL7, FBXO36, NXPH4, GCK, ACBD6, ZNF273, MRPL19, KMT2E, EFR3A, SART3, RAB11FIP5, STX18, PANK1, LPAR6, IRX5, SLC10A1, PLOD2, KCNMB3, TAF5L, SLCO4C1, PDE7B, TIAM2, SETD5, DYNLL1, CDH13, LMBR1, CDC14B, OGFRL1, PTHLH, MRRF, PPP1CC, ZNF677, NCBP3, LRRN3, RICTOR, LPP, ZNF114, GGA2, PMEL, ENTPD7, CKMT2, C14orf93, CHST6, ZNF354B, MARCKS, ISG20, SLC38A9, HOXB3, ZMYM2, GABRG3, CAND2, LRP8, ATP6V1C1, CNDP1, MED26, MAP4K5, MAPKAPK5, KIF23, ZNF195, EFCAB6, NTM, TMEM242, FGFBP2, ZNF577, SARAF, IL11RA, CCDC93, NOXA1, CARHSP1, DENND4C, KCNH1, INO80C, NUP50, KANK1, TIMM9, HOXB5, HNRNPA1L3, DNM1L, FMNL1, RIPK2, ANKK1, EPCAM, ATP2A1, MBP, NR6A1, NDFIP1, FTH1, SRGAP3, MRPS24, U2AF2, CMIP, AP2B1, MAN2C1, LPIN2, PEX26, MEAK7, B3GNT7, CDH2, UMODL1, LACTB2, CRIM1, LTBP1, TNFSF13, TFAP4, PTCD2, UBE2D4, CNOT7, DLX4, SAP30, GATA6, RHBDD1, TEX36, WDR37, FBLIM1, NSMCE4A, ARHGDIA, ZNF839, ZNF678, LAMC1, SMC1A, SNAP25, RLN2, ERCC1, ABCA1, DYNLL2, SARM1, PANK2, SPATC1, PRR7, INTS1, STXBP3, ELAVL1, ZFTRAF1, CNTNAP2, BCL3, RAD54B, TEAD4, TSPAN16, CLASP1, ATP13A3, IQCJ-SCHIP1, FAR1, LIF, HACE1, TNFSF13B, PSMD11, RAI14, INKA2, PPL, SLC60A2, ADGRV1, SCFD1, KRT7, SCAF11, RHNO1, SLC36A2, LPCAT2, PSMB5, HNRNPM, OSBPL10, ASCC3, SSR3, CTIF, CDK17, QDPR, LMNTD2, TSNAX, SLC25A16, TRUB2, ZYX, THUMPD3, GPC1, LAPTM5, SNCA, NDUFA10, TMEM252, PCNX2, SYCE1, ODC1, ALG1L2, RASSF8, MICA, AP5B1, EXOC8, PASK, HOXB7, STUB1, TMEM11, ASPSCR1, ZFYVE16, ACOT2, REV3L, KCTD16, ZNF155, PSPC1, SBF2, SND1, ZCCHC7, EIF4A3, TBC1D10B, DDX42, CYP26A1, ROCK1, CSH2, TNKS, ERO1A, TSPAN6, ZNF224, ECE1, RFC4, EIPR1, S100P, COLEC11, R3HDM2, RAB29, JAKMIP2, ACACA, SNX33, KLLN, MOCS2, PPP3R1, SLC25A35, ZNF606, ASAP1, ITGB8, RAB34, PTPRD, BRCC3, NDUFAF6, DHX35, SLC25A21, ZNRD2, C2orf92, CDR2, BHLHA15, NIPSNAP1, OSTM1, SKIC3, KSR1, MED13L, SEMA6A, COBL, FBXO31, MAP2K2, YWHAZ, KLHL7, HERPUD1, BIRC6, FN3KRP, RTCA, CCDC33, CDC26, TIMM44, AQP6, RNFT2, SCAF1, POLR2G, COTL1, TUBA3D, SP3, LRRFIP1, CHIC2, GOLGA6L6, LRRC2, KCNN3, FANCG, SPRED2, SNAI2, PXN, OAZ1, SLC25A20, VSNL1, HIF1A, RNF139, KIF1C, CNTF, MYDGF, POPDC3, SPRED1, KIF5B, H2BC15, BLMH, TMEM116, ZC3H18, TEX264, RAE1, LY6G5B, PINX1, NRDC, RRAGC, GBA1, TRIM32, TMEM127, CCDC81, TFRC, RNF14, FARP1, MAGED4B, ADD2, PRPF38B, HYI, PPP1R12A, RBM39, RINT1, XAGE2, CCDC92, NBPF9, TMEM161B, ZNF26, B9D1, RND3, LY6E, DHDH, RBPMS
